Source: Rummagene, which extracts columns of genes from supplementary tables. Genes are given as human symbols even where the study used another organism, and not in the table's order.

Genes (12): RNF217, ZNF83, PXDC1, TUBB4A, RASSF8, OGFRL1, PDGFC, GLT8D2, SUSD1, PROSER2, SSTR5, FGFR1
Column: 41598_2022_Article_11697.nxml--Unnamed_3; 41598_2022_Article_11697.nxml--Unnamed_4
Caption: 6 μL of nuclease-free water. Thermal cycling program was pre-denaturation at 95 °C for **4**  Gene names, primer sequences, amplicon sizes, and accession numbers of analyzed genesPPARGPTGS2PTPRCACTBGAPDH

Genes (11): TEAD4, SP3, MTF1, SP1, PCBP1, HOXD9, ZBTB7A, HNRNPK, UBTF, TFAP2A, EGR1
Column: 41598_2022_Article_11697.nxml--Symbol

Genes (9): GATA3, PTGS2, PPARG, CDKN2A, GFAP, EOMES, PTPRC, SCN5A, PRKACB
Column: 41598_2022_Article_11697.nxml--Hub_gene

Genes (5): PTPRC, PTGS2, GAPDH, ACTB, PPARG
Column: 41598_2022_Article_11697.nxml--Gene

Paper: PMC9106686
